Paper: PMC12540896 (part 1 of 2)
Source: Rummagene, which extracts columns of genes from supplementary tables. Genes are given as human symbols even where the study used another organism, and not in the table's order.

Column: 41598_2025_20602_MOESM4_ESM.xlsx-SEM_Teratoma-target_symbol
Genes (1397): AASDHPPT, ABCA1, ABCF1, ABCF2, ABCG2, ABHD17C, ABHD2, ABI2, ABL2, ACER2, ACOX1, ACTA1, ACTB, ACTL6A, ACTR2, ACVR1B, ACVR2B, ADAM12, ADAR, ADCY6, ADGRE2, ADGRL2, ADH5, ADSS2, AFF4, AGAP1, AGFG1, AGO1, AGO2, AGO3, AGO4, AHCYL2, AHR, AKAP11, AKAP8, AKR7A2, AKT1, ALCAM, ALDH1A3, ALG3, ALG9, AMER1, ANKIB1, ANKRD11, ANKRD13B, ANKRD46, ANKRD52, ANP32E, ANXA11, AP1G1, AP1S1, AP3B1, AP3D1, AP3M1, AP3S2, APEX2, APP, APPBP2, ARCN1, AREL1, ARF1, ARF3, ARF4, ARF6, ARHGAP1, ARHGAP12, ARHGAP35, ARHGAP42, ARHGDIA, ARID1A, ARID2, ARID3A, ARID3B, ARID4B, ARIH1, ARL6IP1, ARL8B, ARPIN-AP3S2, ARPP19, ARRB1, ASH1L, ASPNAT, ASXL1, ASXL2, ATAD2, ATG12, ATG14, ATG9A, ATL3, ATP13A3, ATP1B3, ATP5MC3, ATP6V0E1, ATP6V1C1, ATP6V1E1, ATP6V1F, ATP6V1G1, ATXN1, ATXN1L, ATXN2, ATXN7L3, ATXN7L3B, AURKA, AVL9, B4GALT1, B4GALT5, BAG3, BAG4, BAG5, BAP1, BAZ2A, BAZ2B, BBC3, BBX, BCAT1, BCL11B, BCL2, BCL2L11, BCL2L12, BCL2L2, BDNF, BEND4, BICD2, BICRAL, BKGD, BLCAP, BLTP1, BLTP2, BLTP3A, BMF, BMI1, BMP2K, BMPR2, BRAF, BRAP, BRD3, BRI3BP, BRWD1, BRWD3, BSCL2, BTBD3, BTC, BTF3L4, BTG1, BTG2, BTG3, BZW1, C11orf24, C18orf32, C19orf12, C19orf47, C19orf53, C1GALT1, C1orf21, C21orf91, C9orf78, CAB39, CABYR, CACUL1, CAD, CADM2, CALM1, CALM2, CALM3, CALU, CAMSAP2, CAMTA1, CAP1, CAPRIN1, CAPRIN2, CAPZA1, CAPZA2, CAPZB, CASP2, CASP3, CASTOR2, CAV1, CAVIN1, CBX1, CBX3, CBX5, CBX6, CCDC6, CCDC88C, CCN2, CCNA2, CCNB1, CCND1, CCND2, CCNE2, CCNF, CCNJ, CCNT2, CCSAP, CCSER2, CD274, CD2AP, CD44, CD47, CD59, CDC25A, CDC42EP4, CDC50A, CDH1, CDH2, CDK1, CDK17, CDK19, CDK2, CDK4, CDK5R1, CDK6, CDK9, CDKAL1, CDKN1A, CDKN1B, CDKN1C, CDV3, CECR2, CELF1, CEMIP2, CENPF, CEP120, CEP135, CEP55, CERS2, CFL2, CFLAR, CHD1, CHD9, CHIC1, CHST11, CHSY1, CHTOP, CIAPIN1, CIC, CKS2, CLCN3, CLDN12, CLIP4, CLOCK, CLSPN, CLTA, CLU, CMPK1, CMTM4, CNEP1R1, CNNM4, CNOT12, CNOT4, CNOT6, COIL, COL8A1, COLEC12, COX10, CPA4, CPEB3, CPNE3, CPOX, CPS1, CPSF6, CPSF7, CRAMP1, CRCP, CREB1, CREBL2, CREBRF, CRIM1, CRK, CRKL, CRTC3, CRY2, CSDE1, CSNK1A1, CSTF2T, CTBP2, CTDSPL, CTNNB1, CTNND1, CTPS1, CTSC, CUL3, CUL5, CXCL2, CXCL8, CXCR4, CXorf38, CYB561A3, CYLD, CYP1B1, DAD1, DAZAP2, DBN1, DCAF7, DCAF8, DCBLD2, DCTN5, DCUN1D3, DDAH1, DDI2, DDIAS, DDIT4, DDX3X, DDX5, DDX50, DDX6, DEGS1, DENND5B, DHX15, DIABLO, DIAPH1, DICER1, DIDO1, DNA2, DNAJA1, DNAJB14, DNAJB4, DNAJB9, DNAJC10, DNAJC27, DNAL1, DNM1L, DNMT1, DNMT3A, DNMT3B, DNTTIP2, DOCK5, DPP8, DPP9, DPY19L1, DPYSL2, DR1, DSC2, DSG2, DSTYK, DTX3L, DUSP1, DUSP2, DUSP5, DVL3, DYNC1LI2, DYNLL2, DYRK2, E2F1, E2F3, E2F5, E2F6, ECHDC1, ECHS1, EDEM1, EDEM3, EDN1, EEF1A1, EEF2, EFCAB14, EFHD2, EFNB2, EGFR, EGLN3, EIF2S1, EIF2S3, EIF4EBP2, EIF4G2, EIF4H, EIF5A2, ELAVL2, ELK4, ELMO2, ELOC, ENPP5, ENTPD6, ENTPD7, EP300, EPHA2, EPHA4, ERBB3, ERBB4, ERBIN, ERC1, ERGIC2, ERMP1, ERO1A, ERRFI1, ESPL1, ESR1, ESYT1, ESYT2, ETFA, ETNK1, ETS1, ETV3, EVI5, EXOC5, EXOC8, EXOSC2, EZH1, EZH2, EZR, F2RL1, F3, FAABTP, FAM222B, FAM241A, FAM3C, FAM43A, FAS, FASN, FBRS, FBXL20, FBXL7, FBXW2, FBXW7, FEM1C, FERMT2, FGF1, FGF2, FIGN, FKBP1A, FLCN, FLNA, FLT1, FMNL3, FN1, FNBP1, FNBP1L, FNDC3A, FNDC3B, FNDC9, FNIP1, FOS, FOXJ2, FOXK1, FOXK2, FOXN2, FOXO1, FOXO3, FOXP1, FOXRED2, FPR1, FRS2, FSCN1, FUBP1, FXN, FXR1, FYCO1, FZD6, G2E3, G3BP1, G3BP2, GABPA, GABPB1, GABRB1, GALNT2, GALNT3, GAPDH, GATA6, GATAD1, GATAD2A, GATM, GBF1, GBP3, GCH1, GCN1, GDF11, GEMIN2, GGA3, GID4, GIGYF1, GINS4, GJA1, GLI3, GLO1, GLUL, GMEB1, GNA13, GNAI2, GNAI3, GNAS, GNB1, GNG5, GOLGA3, GOLGA4, GOT1, GPAT4, GPATCH8, GPBP1L1, GPR107, GPR137B, GPR155, GPR157, GPRC5A, GPS1, GPX8, GRAMD1A, GRB10, GRB2, GRINA, GRK3, GRPEL2, GSK3B, GTF2A1, H2BC18, HAND1, HAPSTR1, HAS3, HASPIN, HAUS8, HBEGF, HDGF, HDLBP, HERPUD1, HIF1A, HIP1, HIPK2, HIVEP1, HIVEP2, HK2, HMBOX1, HMGA1, HMGA2, HMGB2, HMGCS1, HNRNPA1, HNRNPD, HNRNPF, HNRNPUL1, HOOK3, HOXA3, HOXA9, HOXB5, HOXC8, HP1BP3, HS3ST1, HSP90B1, HSPA13, HSPA1B, HSPA4L, HSPA8, HYCC2, ICA1L, ICAM1, ICMT, IFIT3, IFNAR2, IFNLR1, IFT54, IGDCC4, IGF1, IGF1R, IGF2BP1, IGF2BP3, IKBKB, IKZF3, IKZF5, IL6, IL6R, IL6ST, IMPDH1, INCENP, INSIG1, INTS7, IP6K2, IPO5, IPO7, IPO9, IRF2, IRF2BP2, IRGQ, IRS1, ISG20L2, ISY1, ITGA2, ITGA3, ITGA5, ITGB1, ITGB8, ITM2C, ITPR1, JAG1, JARID2, JUN, KATNAL1, KBTBD2, KBTBD6, KCNJ2, KCTD15, KCTD21, KDM5A, KDM5B, KDR, KEAP1, KHSRP, KIAA0930, KIF13A, KIF23, KIF27, KIF3A, KIF4A, KIF5B, KIT, KLF10, KLF11, KLF12, KLF13, KLF3, KLF4, KLF9, KLHDC10, KLHDC8B, KLHL15, KLHL20, KLHL27, KLHL28, KLHL8, KMT2A, KMT2B, KMT2D, KPNA1, KPNA2, KPNA5, KPNA6, KRAS, L2HGDH, LAMC1, LAPTM4A, LASP1, LATS2, LCLAT1, LCOR, LDLR, LEFTY1, LEFTY2, LIFR, LIMA1, LIMD2, LIMS1, LIN52, LITAF, LLPH, LMNB1, LMNB2, LNPEP, LRIF1, LRIG3, LRP12, LRRC20, LRRC58, LRRC59, LUC7L2, LUZP1, LYN, LZIC, LZTFL1, MAGEA12, MAGEA3, MALT1, MAP1B, MAP2K3, MAP2K4, MAP2K7, MAP3K1, MAP3K2, MAP3K3, MAP7D1, MAPK1, MAPK14, MAPK6, MAPK7, MAPK8, MAPK9, MARCHF6, MARCKS, MARCKSL1, MARK2, MARS2, MAST4, MAT2A, MATR3, MBD1, MBD2, MBD4, MBD5, MBNL1, MBNL2, MBNL3, MCF2L2, MCM3, MCM7, MCUR1, MDM2, MDM4, MECP2, MED13, MED13L, MED17, MEIS1, MET, MFN2, MFSD8, MICA, MIDN, MIEF1, MIER3, MIGA1, MIGA2, MINK1, MITF, MKI67, MKNK2, MKRN1, MLEC, MLLT10, MMD, MMS22L, MOB4, MORF4L1, MRPS27, MSANTD4, MSH3, MSH6, MSI2, MSN, MT-ATP6, MTDH, MTF1, MTHFR, MTMR3, MTOR, MTPAP, MTSS1, MTUS1, MTX3, MXD1, MYB, MYC, MYH9, MYLIP, N4BP2, NAA20, NAA30, NACC1, NAP1L1, NBEA, NCAPD2, NCAPG, NCKIPSD, NCOA2, NCOA3, NDUFAF3, NELFCD, NEMP1, NF2, NFAT5, NFIB, NFIC, NFIX, NHLRC2, NHLRC3, NHSL2, NIBAN1, NIN, NKAPD1, NOL9, NOLC1, NOM1, NOTCH1, NOTCH2, NPM1, NPTX1, NR1D2, NR2C2, NR2F2, NR3C1, NR4A2, NR6A1, NRAS, NRBP1, NRP1, NSD1, NTRK3, NUCB2, NUCKS1, NUDT21, NUDT3, NUFIP2, NUP155, NUP43, NUP50, NUP58, OAS2, OCRL, OGT, OLA1, ONECUT2, OPA3, OSBPL10, OSTM1, OTULINL, PABPC1, PABPN1, PAFAH1B1, PAFAH1B2, PAFAH2, PAIP1, PAIP2, PAK1, PAK2, PALS1, PANK1, PANK3, PARD6B, PARP1, PAWR, PAX6, PAX9, PAXBP1, PBXIP1, PCGF3, PCMTD1, PCNX2, PDCD10, PDCD4, PDE12, PDE4D, PDGFB, PDIK1L, PDLIM5, PDP2, PDRG1, PDZD8, PEG10, PEX11B, PFKFB3, PFKP, PFN1, PGM2L1, PGPEP1, PGRMC1, PHACTR4, PHB2, PHC2, PHF19, PHLDB2, PHLPP1, PHLPP2, PICALM, PIGA, PIK3R1, PIP5K1C, PITPNM3, PKD1, PKM, PKMYT1, PLA2G12A, PLAG1, PLAGL2, PLCG1, PLCG2, PLD3, PLEKHA1, PLEKHA3, PLEKHB2, PLEKHO1, PLK2, PLOD2, PLPP3, PLRG1, PLS1, PLXNB2, PLXND1, PM20D2, PMAIP1, PMEPA1, PMPCA, PNISR, PNPO, PNRC1, PNRC2, POFUT3, POGK, POGZ, POLL, POLQ, POLR2D, POLR2E, POLR3D, POM121, POM121C, PON2, POTEM, POU2F1, PPIA, PPIF, PPIG, PPM1H, PPP1R12A, PPP1R12B, PPP1R15B, PPP1R37, PPP2R2A, PPP3R1, PPP6C, PPP6R3, PPRC1, PRC1, PRDM8, PRDX1, PRIM2, PRKACB, PRKAR1A, PRMT5, PROSER3, PRPF4, PRR14L, PRR5-ARHGAP8, PRRC2C, PRRG4, PRXL2A, PSAT1, PSD3, PSMB5, PTAR1, PTBP1, PTBP2, PTBP3, PTEN, PTGFRN, PTP4A1, PTP4A2, PTPN12, PTPN13, PTPN4, PTPRD, PTPRF, PURA, PURB, PXDN, PXYLP1, QDPR, QKI, QSER1, RAB11FIP1, RAB11FIP4, RAB19, RAB1A, RAB22A, RAB23, RAB30, RAB34, RAB3IP, RAB40C, RAB5B, RAB5C, RAB8B, RABL2B, RAC1, RACGAP1, RACK1, RAF1, RAP1A, RAP2C, RASA1, RASSF8, RB1, RB1CC1, RBBP6, RBFOX2, RBM12B, RBM27, RBM39, RBM41, RBMS2, RBPJ, RCOR1, RDX, RECK, REEP3, REL, RELA, RERE, REST, REV1, REV3L, REXO1, RFK, RGMB, RGS2, RHBDF2, RHOA, RHOBTB3, RHOC, RICTOR, RIMOC1, RIPK2, RITA1, RLF, RLIM, RND3, RNF11, RNF138, RNF144B, RNF149, RNF2, RNF38, RNF4, RNF44, RNFT1, RNGTT, ROCK2, RORA, RPL14, RPL31, RPL7L1, RPRD2, RPS23, RPS24, RPS6KA4, RPS6KA5, RPS6KB1, RRAS2, RREB1, RRM1, RRM2, RRP1B, RSBN1, RTL8C, RTN3, RUNX1, RYK, S100A16, SACK1G, SACS, SALL3, SAMD12, SAMD8, SAMTOR, SAR1A, SAR1B, SATB2, SBNO1, SCAMP2, SCD, SCD5, SDE2, SDR42E1, SEC23A, SEC24B, SEC61A1, SECISBP2L, SEMA4C, SEMA6D, SEPTIN2, SEPTIN7, SERBP1, SERINC1, SERP1, SERPINH1, SERTAD2, SERTAD3, SESN1, SESN3, SETD1B, SF3B3, SGMS1, SGPL1, SH3BGRL3, SH3BP4, SH3GLB1, SH3PXD2A, SHCBP1, SHLD2, SHOC2, SIGMAR1, SIK1, SIN3B, SIRT1, SKI, SKIL, SLAIN2, SLC10A7, SLC11A2, SLC16A9, SLC19A3, SLC20A1, SLC25A10, SLC25A23, SLC25A28, SLC25A32, SLC25A33, SLC25A36, SLC25A37, SLC25A44, SLC30A1, SLC30A7, SLC35D1, SLC35F5, SLC35F6, SLC35H1, SLC38A2, SLC38A7, SLC39A14, SLC39A9, SLC4A7, SLC5A3, SLC5A6, SLC6A6, SLC7A11, SLC7A5, SLX4, SMAD3, SMAD4, SMAD5, SMAD6, SMAD7, SMARCA4, SMARCAD1, SMARCC1, SMC1A, SMC2, SMG1, SMIM13, SMU1, SNAI2, SNAPIN, SNX16, SNX17, SNX4, SNX5, SNX6, SOCS1, SOCS5, SOD2, SON, SOX11, SOX4, SOX5, SP1, SPRED1, SPRY1, SPRY4, SRCAP, SRI, SRPK1, SRPRA, SRRM2, SRSF1, SRSF2, SS18, SSRP1, SSU72, STAMBP, STAT2, STAT3, STAT5A, STK3, STK38, STK4, STMN1, STRN, STX16, STX3, STX6, SUB1, SUCO, SUOX, SUPT16H, SUPT7L, SUPV3L1, SUSD6, SUZ12, SYNGR2, SYNJ2BP, SYNM, SYPL1, SYT1, TADA2B, TAGLN2, TAOK1, TBK1, TBL1XR1, TBPL1, TCERG1, TEF, TENT4A, TENT4B, TET3, TEX10, TFAP2A, TFAP4, TFRC, TGFB2, TGFBR1, TGFBR2, TGFBR3, THBS1, THEM6, TIAM1, TIMM17A, TIMM50, TIMP2, TIMP3, TIPARP, TJAP1, TLCD3A, TLE3, TLN1, TLR4, TM9SF3, TMCC1, TMED4, TMED5, TMED7, TMEM127, TMEM134, TMEM138, TMEM170B, TMEM245, TMEM97, TMEM9B, TMOD3, TMPO, TMSB4X, TMTC3, TMUB2, TNFAIP1, TNFRSF10B, TNFRSF21, TNFSF9, TNKS2, TNPO2, TNRC6A, TNRC6B, TOB1, TOB2, TOMM20, TOP2A, TOR1B, TP53, TP53INP1, TPM3, TPM4, TRA2B, TRAM2, TRAPPC10, TRIM35, TRIM36, TRIM8, TRIP10, TRMO, TRMT112, TRPS1, TSC22D2, TSC22D3, TSKU, TSN, TSPAN13, TSR1, TTC9, TUBA1B, TUBB2A, TUBB4A, TUSC2, TWF1, TXLNA, TXLNG, TXNDC15, TXNIP, U2SURP, UBC, UBE2D1, UBE2D3, UBE2D4, UBE2G1, UBE2I, UBE2N, UBE2Q2, UBE2V2, UBE2Z, UBE3C, UBL3, UBL5, UBN2, UBQLN4, UBR5, UBTF, UBXN2A, UBXN2B, UGCG, UHMK1, UHRF1, ULK1, UNC119B, UNK, USP15, USP28, USP3, USP31, USP32, USP38, USP47, USP5, USP53, UST, VANGL1, VCL, VDAC1, VEGFA, VMA21, VPS18, VPS26A, VPS4A, VTI1A, WAC, WASL, WDR26, WDR33, WDR37, WEE1, WNK1, WNK3, WSB1, WWC1, XIAP, XPO6, XPOT, YAP1, YBX1, YIPF4, YOD1, YRDC, YWHAB, YWHAG, YWHAZ, ZBTB18, ZBTB33, ZBTB34, ZBTB37, ZBTB5, ZBTB7A, ZC3HAV1L, ZCCHC3, ZDHHC5, ZEB1, ZEB2, ZFAND1, ZFAND4, ZFAND5, ZFP36L1, ZFPM2, ZFX, ZFYVE21, ZIC5, ZKSCAN8, ZMAT3, ZMPSTE24, ZMYM1, ZNF107, ZNF12, ZNF134, ZNF138, ZNF200, ZNF202, ZNF236, ZNF24, ZNF264, ZNF267, ZNF28, ZNF280B, ZNF317, ZNF354B, ZNF367, ZNF385A, ZNF431, ZNF460, ZNF507, ZNF532, ZNF557, ZNF566, ZNF585B, ZNF587, ZNF609, ZNF611, ZNF644, ZNF652, ZNF703, ZNF711, ZNF770, ZNF799, ZNF8, ZNF800, ZNF805, ZNFX1, ZNRF2, ZNRF3, ZSCAN12, ZWINT, ZZZ3

Column: 41598_2025_20602_MOESM4_ESM.xlsx-SEM_Teratoma-target_ensembl
Genes (1402): AASDHPPT, ABCA1, ABCF1, ABCF2, ABCG2, ABHD17C, ABHD2, ABI2, ABL2, ACER2, ACOX1, ACTA1, ACTB, ACTL6A, ACTR2, ACVR1B, ACVR2B, ADAM12, ADAR, ADCY6, ADGRE2, ADGRL2, ADH5, ADSS2, AFF4, AGAP1, AGFG1, AGO1, AGO2, AGO3, AGO4, AHCYL2, AHR, AKAP11, AKAP8, AKR7A2, AKT1, ALCAM, ALDH1A3, ALG3, ALG9, AMD1, AMER1, ANKIB1, ANKRD11, ANKRD13B, ANKRD46, ANKRD52, ANP32E, ANXA11, AP1G1, AP1S1, AP3B1, AP3D1, AP3M1, AP3S2, APEX2, APP, APPBP2, ARCN1, AREL1, ARF1, ARF3, ARF4, ARF6, ARHGAP1, ARHGAP12, ARHGAP35, ARHGAP42, ARHGDIA, ARID1A, ARID2, ARID3A, ARID3B, ARID4B, ARIH1, ARL10, ARL6IP1, ARL8B, ARPIN-AP3S2, ARPP19, ARRB1, ASH1L, ASPNAT, ASXL1, ASXL2, ATAD2, ATG12, ATG14, ATG9A, ATL3, ATP13A3, ATP1B3, ATP5MC3, ATP6V0E1, ATP6V1C1, ATP6V1E1, ATP6V1F, ATP6V1G1, ATXN1, ATXN1L, ATXN2, ATXN7L3, ATXN7L3B, AURKA, AVL9, B4GALT1, B4GALT5, BAG3, BAG4, BAG5, BAP1, BAZ2A, BAZ2B, BBC3, BBX, BCAT1, BCL11B, BCL2, BCL2L11, BCL2L12, BCL2L2, BDNF, BEND4, BICD2, BICRAL, BKGD, BLCAP, BLTP1, BLTP2, BLTP3A, BMF, BMI1, BMP2K, BMPR2, BRAF, BRAP, BRD3, BRI3BP, BRWD1, BRWD3, BSCL2, BTBD3, BTC, BTF3L4, BTG1, BTG2, BTG3, BZW1, C11orf24, C18orf32, C19orf12, C19orf47, C19orf53, C1GALT1, C1orf21, C21orf91, C9orf78, CAB39, CABYR, CACUL1, CAD, CADM2, CALM1, CALM2, CALM3, CALU, CAMSAP2, CAMTA1, CAP1, CAPRIN1, CAPRIN2, CAPZA1, CAPZA2, CAPZB, CASP2, CASP3, CASTOR2, CAV1, CAVIN1, CBX1, CBX3, CBX5, CBX6, CCDC6, CCDC88C, CCN2, CCNA2, CCNB1, CCND1, CCND2, CCNE2, CCNF, CCNJ, CCNT2, CCSAP, CCSER2, CD274, CD2AP, CD44, CD47, CD59, CDC25A, CDC42EP4, CDC50A, CDH1, CDH2, CDK1, CDK17, CDK19, CDK2, CDK4, CDK5R1, CDK6, CDK9, CDKAL1, CDKN1A, CDKN1B, CDKN1C, CDV3, CECR2, CELF1, CEMIP2, CENPF, CEP120, CEP135, CEP55, CERS2, CFL2, CFLAR, CHD1, CHD9, CHIC1, CHST11, CHSY1, CHTOP, CIAPIN1, CIC, CKS2, CLCN3, CLDN12, CLIP4, CLOCK, CLSPN, CLTA, CLU, CMPK1, CMTM4, CNEP1R1, CNNM4, CNOT12, CNOT4, CNOT6, COIL, COL8A1, COLEC12, COX10, CPA4, CPEB3, CPNE3, CPOX, CPS1, CPSF6, CPSF7, CRAMP1, CRCP, CREB1, CREBL2, CREBRF, CRIM1, CRK, CRKL, CRTC3, CRY2, CSDE1, CSNK1A1, CSTF2T, CTBP2, CTDSPL, CTNNB1, CTNND1, CTPS1, CTSC, CUL3, CUL5, CXCL2, CXCL8, CXCR4, CXorf38, CYB561A3, CYLD, CYP1B1, DAD1, DAZAP2, DBN1, DCAF7, DCAF8, DCBLD2, DCTN5, DCUN1D3, DDAH1, DDI2, DDIAS, DDIT4, DDX3X, DDX5, DDX50, DDX6, DEGS1, DENND5B, DHX15, DIABLO, DIAPH1, DICER1, DIDO1, DKK1, DNA2, DNAJA1, DNAJB14, DNAJB4, DNAJB9, DNAJC10, DNAJC27, DNAL1, DNM1L, DNMT1, DNMT3A, DNMT3B, DNTTIP2, DOCK5, DPP8, DPP9, DPY19L1, DPYSL2, DR1, DSC2, DSG2, DSTYK, DTX3L, DUSP1, DUSP2, DUSP5, DVL3, DYNC1LI2, DYNLL2, DYRK2, E2F1, E2F3, E2F5, E2F6, ECHDC1, ECHS1, EDEM1, EDEM3, EDN1, EEF1A1, EEF2, EFCAB14, EFHD2, EFNB2, EGFR, EGLN3, EIF2S1, EIF2S3, EIF4EBP2, EIF4G2, EIF4H, EIF5A2, ELAVL2, ELK4, ELMO2, ELOC, ENPP5, ENTPD6, ENTPD7, EP300, EPHA2, EPHA4, ERBB3, ERBB4, ERBIN, ERC1, ERGIC2, ERMP1, ERO1A, ERRFI1, ESPL1, ESR1, ESYT1, ESYT2, ETFA, ETNK1, ETS1, ETV3, EVI5, EXOC5, EXOC8, EXOSC2, EZH1, EZH2, EZR, F2RL1, F3, FAABTP, FAM222B, FAM241A, FAM3C, FAM43A, FAS, FASN, FBRS, FBXL20, FBXL7, FBXW2, FBXW7, FEM1C, FERMT2, FGF1, FGF2, FIGN, FKBP1A, FLCN, FLNA, FLT1, FMNL3, FN1, FNBP1, FNBP1L, FNDC3A, FNDC3B, FNDC9, FNIP1, FOS, FOXJ2, FOXK1, FOXK2, FOXN2, FOXO1, FOXO3, FOXP1, FOXRED2, FPR1, FRS2, FSCN1, FUBP1, FXN, FXR1, FYCO1, FZD6, G2E3, G3BP1, G3BP2, GABPA, GABPB1, GABRB1, GALNT2, GALNT3, GAPDH, GATA6, GATAD1, GATAD2A, GATM, GBF1, GBP3, GCH1, GCN1, GDF11, GEMIN2, GGA3, GID4, GIGYF1, GINS4, GJA1, GLI3, GLO1, GLUL, GMEB1, GNA13, GNAI2, GNAI3, GNAS, GNB1, GNG5, GOLGA3, GOLGA4, GOT1, GPAT4, GPATCH8, GPBP1L1, GPR107, GPR137B, GPR155, GPR157, GPRC5A, GPS1, GPX8, GRAMD1A, GRB10, GRB2, GRINA, GRK3, GRPEL2, GSK3B, GTF2A1, H2BC18, HAND1, HAPSTR1, HAS3, HASPIN, HAUS8, HBEGF, HDGF, HDLBP, HERPUD1, HIF1A, HIP1, HIPK2, HIVEP1, HIVEP2, HK2, HMBOX1, HMGA1, HMGA2, HMGB2, HMGCS1, HNRNPA1, HNRNPD, HNRNPF, HNRNPUL1, HOOK3, HOXA3, HOXA9, HOXB5, HOXC8, HP1BP3, HS3ST1, HSP90B1, HSPA13, HSPA1B, HSPA4L, HSPA8, HYCC2, ICA1L, ICAM1, ICMT, IFIT3, IFNAR2, IFNLR1, IFT54, IGDCC4, IGF1, IGF1R, IGF2BP1, IGF2BP3, IKBKB, IKZF3, IKZF5, IL6, IL6R, IL6ST, IMPDH1, INCENP, INSIG1, INTS7, IP6K2, IPO5, IPO7, IPO9, IRF2, IRF2BP2, IRGQ, IRS1, ISG20L2, ISY1, ITGA2, ITGA3, ITGA5, ITGB1, ITGB8, ITM2C, ITPR1, JAG1, JARID2, JUN, KATNAL1, KBTBD2, KBTBD6, KCNJ2, KCTD15, KCTD21, KDM5A, KDM5B, KDR, KEAP1, KHSRP, KIAA0930, KIF13A, KIF23, KIF27, KIF3A, KIF4A, KIF5B, KIT, KLF10, KLF11, KLF12, KLF13, KLF3, KLF4, KLF9, KLHDC10, KLHDC8B, KLHL15, KLHL20, KLHL27, KLHL28, KLHL8, KMT2A, KMT2B, KMT2D, KPNA1, KPNA2, KPNA5, KPNA6, KRAS, L2HGDH, LAMC1, LAPTM4A, LASP1, LATS2, LCLAT1, LCOR, LDLR, LEFTY1, LEFTY2, LIFR, LIMA1, LIMD2, LIMS1, LIN52, LITAF, LLPH, LMNB1, LMNB2, LNPEP, LRIF1, LRIG3, LRP12, LRRC20, LRRC58, LRRC59, LSM3, LUC7L2, LUZP1, LYN, LZIC, LZTFL1, MAGEA12, MAGEA3, MALT1, MAP1B, MAP2K3, MAP2K4, MAP2K7, MAP3K1, MAP3K2, MAP3K3, MAP7D1, MAPK1, MAPK14, MAPK6, MAPK7, MAPK8, MAPK9, MARCHF6, MARCKS, MARCKSL1, MARK2, MARS2, MAST4, MAT2A, MATR3, MBD1, MBD2, MBD4, MBD5, MBNL1, MBNL2, MBNL3, MCF2L2, MCM3, MCM7, MCUR1, MDM2, MDM4, MECP2, MED13, MED13L, MED17, MEIS1, MET, MFN2, MFSD8, MICA, MIDN, MIEF1, MIER3, MIGA1, MIGA2, MINK1, MITF, MKI67, MKNK2, MKRN1, MLEC, MLLT10, MMD, MMS22L, MOB4, MORF4L1, MRPS27, MSANTD4, MSH3, MSH6, MSI2, MSN, MTDH, MTF1, MTHFR, MTMR3, MTOR, MTPAP, MTSS1, MTUS1, MTX3, MXD1, MYB, MYC, MYH9, MYLIP, N4BP2, NAA20, NAA30, NACC1, NAP1L1, NBEA, NCAPD2, NCAPG, NCKIPSD, NCOA2, NCOA3, NDUFAF3, NELFCD, NEMP1, NF2, NFAT5, NFIB, NFIC, NFIX, NHLRC2, NHLRC3, NHSL2, NIBAN1, NIN, NKAPD1, NOL9, NOLC1, NOM1, NOTCH1, NOTCH2, NPM1, NPTX1, NR1D2, NR2C2, NR2F2, NR3C1, NR4A2, NR6A1, NRAS, NRBP1, NRP1, NSD1, NTRK3, NUCB2, NUCKS1, NUDT21, NUDT3, NUFIP2, NUP155, NUP43, NUP50, NUP58, OAS2, OCRL, OGT, OLA1, ONECUT2, OPA3, OSBPL10, OSTM1, OTULINL, PABPC1, PABPN1, PAFAH1B1, PAFAH1B2, PAFAH2, PAIP1, PAIP2, PAK1, PAK2, PALS1, PANK1, PANK3, PARD6B, PARP1, PAWR, PAX6, PAX9, PAXBP1, PBXIP1, PCGF3, PCMTD1, PCNX2, PDCD10, PDCD4, PDE12, PDE4D, PDGFB, PDIK1L, PDLIM5, PDP2, PDRG1, PDZD8, PEG10, PEX11B, PFKFB3, PFKP, PFN1, PGK1, PGM2L1, PGPEP1, PGRMC1, PHACTR4, PHB2, PHC2, PHF19, PHLDB2, PHLPP1, PHLPP2, PICALM, PIGA, PIK3R1, PIP5K1C, PITPNM3, PKD1, PKM, PKMYT1, PLA2G12A, PLAG1, PLAGL2, PLCG1, PLCG2, PLD3, PLEKHA1, PLEKHA3, PLEKHB2, PLEKHO1, PLK2, PLOD2, PLPP3, PLRG1, PLS1, PLXNB2, PLXND1, PM20D2, PMAIP1, PMEPA1, PMPCA, PNISR, PNPO, PNRC1, PNRC2, POFUT3, POGK, POGZ, POLL, POLQ, POLR2D, POLR2E, POLR3D, POM121, POM121C, PON2, POTEM, POU2F1, PPIA, PPIF, PPIG, PPM1H, PPP1R12A, PPP1R12B, PPP1R15B, PPP1R37, PPP2R2A, PPP3R1, PPP6C, PPP6R3, PPRC1, PRC1, PRDM8, PRDX1, PRIM2, PRKACB, PRKAR1A, PRMT5, PROSER3, PRPF4, PRR14L, PRR5-ARHGAP8, PRRC2C, PRRG4, PRXL2A, PSAT1, PSD3, PSMB5, PTAR1, PTBP1, PTBP2, PTBP3, PTEN, PTGFRN, PTP4A1, PTP4A2, PTPN12, PTPN13, PTPN4, PTPRD, PTPRF, PURA, PURB, PXDN, PXYLP1, QDPR, QKI, QSER1, RAB11FIP1, RAB11FIP4, RAB19, RAB1A, RAB22A, RAB23, RAB30, RAB34, RAB3IP, RAB40C, RAB5B, RAB5C, RAB8B, RABL2B, RAC1, RACGAP1, RACK1, RAF1, RAP1A, RAP2C, RASA1, RASSF8, RB1, RB1CC1, RBBP6, RBFOX2, RBM12B, RBM27, RBM39, RBM41, RBMS2, RBPJ, RCOR1, RDX, RECK, REEP3, REL, RELA, RERE, REST, REV1, REV3L, REXO1, RFK, RGMB, RGS2, RHBDF2, RHOA, RHOBTB3, RHOC, RICTOR, RIMOC1, RIPK2, RITA1, RLF, RLIM, RND3, RNF11, RNF138, RNF144B, RNF149, RNF2, RNF38, RNF4, RNF44, RNFT1, RNGTT, ROCK2, RORA, RPL14, RPL31, RPL7L1, RPRD2, RPS23, RPS24, RPS6KA4, RPS6KA5, RPS6KB1, RRAS2, RREB1, RRM1, RRM2, RRP1B, RSBN1, RTL8C, RTN3, RUNX1, RYK, S100A16, SACK1G, SACS, SALL3, SAMD12, SAMD8, SAMTOR, SAR1A, SAR1B, SATB2, SBNO1, SCAMP2, SCD, SCD5, SDE2, SDR42E1, SEC23A, SEC24B, SEC61A1, SECISBP2L, SEMA4C, SEMA6D, SEPTIN2, SEPTIN7, SERBP1, SERINC1, SERP1, SERPINH1, SERTAD2, SERTAD3, SESN1, SESN3, SETD1B, SF3B3, SGMS1, SGPL1, SH3BGRL3, SH3BP4, SH3GLB1, SH3PXD2A, SHCBP1, SHLD2, SHOC2, SIGMAR1, SIK1, SIN3B, SIRT1, SKI, SKIL, SLAIN2, SLC10A7, SLC11A2, SLC16A9, SLC19A3, SLC20A1, SLC25A10, SLC25A23, SLC25A28, SLC25A32, SLC25A33, SLC25A36, SLC25A37, SLC25A44, SLC30A1, SLC30A7, SLC35D1, SLC35F5, SLC35F6, SLC35H1, SLC38A2, SLC38A7, SLC39A14, SLC39A9, SLC4A7, SLC5A3, SLC5A6, SLC6A6, SLC7A11, SLC7A5, SLX4, SMAD3, SMAD4, SMAD5, SMAD6, SMAD7, SMARCA4, SMARCAD1, SMARCC1, SMC1A, SMC2, SMG1, SMIM13, SMU1, SNAI2, SNAPIN, SNX16, SNX17, SNX4, SNX5, SNX6, SOCS1, SOCS5, SOD2, SON, SOS2, SOX11, SOX4, SOX5, SP1, SPRED1, SPRY1, SPRY4, SRCAP, SRI, SRPK1, SRPRA, SRRM2, SRSF1, SRSF2, SS18, SSRP1, SSU72, STAMBP, STAT2, STAT3, STAT5A, STK3, STK38, STK4, STMN1, STRN, STX16, STX3, STX6, SUB1, SUCO, SUOX, SUPT16H, SUPT7L, SUPV3L1, SUSD6, SUZ12, SYNGR2, SYNJ2BP, SYNM, SYPL1, SYT1, TADA2B, TAGLN2, TAOK1, TBK1, TBL1XR1, TBPL1, TCERG1, TEF, TENT4A, TENT4B, TET3, TEX10, TFAP2A, TFAP4, TFRC, TGFB2, TGFBR1, TGFBR2, TGFBR3, THBS1, THEM6, TIAM1, TIMM17A, TIMM50, TIMP2, TIMP3, TIPARP, TJAP1, TLCD3A, TLE3, TLN1, TLR4, TM9SF3, TMCC1, TMED4, TMED5, TMED7, TMEM127, TMEM134, TMEM138, TMEM170B, TMEM245, TMEM97, TMEM9B, TMOD3, TMPO, TMSB4X, TMTC3, TMUB2, TNFAIP1, TNFRSF10B, TNFRSF21, TNFSF9, TNKS2, TNPO2, TNRC6A, TNRC6B, TOB1, TOB2, TOMM20, TOP2A, TOR1B, TP53, TP53INP1, TPM3, TPM4, TRA2B, TRAM2, TRAPPC10, TRIM35, TRIM36, TRIM8, TRIP10, TRMO, TRMT112, TRPS1, TSC22D2, TSC22D3, TSKU, TSN, TSPAN13, TSR1, TTC9, TUBA1B, TUBB2A, TUBB4A, TUSC2, TWF1, TXLNA, TXLNG, TXNDC15, TXNIP, U2SURP, UBC, UBE2D1, UBE2D3, UBE2D4, UBE2G1, UBE2I, UBE2N, UBE2Q2, UBE2V2, UBE2Z, UBE3C, UBL3, UBL5, UBN2, UBQLN4, UBR5, UBTF, UBXN2A, UBXN2B, UGCG, UHMK1, UHRF1, ULK1, UNC119B, UNK, USP15, USP28, USP3, USP31, USP32, USP38, USP47, USP5, USP53, UST, VANGL1, VCL, VDAC1, VEGFA, VMA21, VPS18, VPS26A, VPS4A, VTI1A, WAC, WASL, WDR26, WDR33, WDR37, WEE1, WNK1, WNK3, WSB1, WWC1, XIAP, XPO6, XPOT, YAP1, YBX1, YIPF4, YOD1, YRDC, YWHAB, YWHAG, YWHAZ, ZBTB18, ZBTB33, ZBTB34, ZBTB37, ZBTB5, ZBTB7A, ZC3HAV1L, ZCCHC3, ZDHHC5, ZEB1, ZEB2, ZFAND1, ZFAND4, ZFAND5, ZFP36L1, ZFPM2, ZFX, ZFYVE21, ZIC5, ZKSCAN8, ZMAT3, ZMPSTE24, ZMYM1, ZNF107, ZNF12, ZNF134, ZNF138, ZNF200, ZNF202, ZNF236, ZNF24, ZNF264, ZNF267, ZNF28, ZNF280B, ZNF317, ZNF354B, ZNF367, ZNF385A, ZNF431, ZNF460, ZNF507, ZNF532, ZNF557, ZNF566, ZNF585B, ZNF587, ZNF609, ZNF611, ZNF644, ZNF652, ZNF703, ZNF711, ZNF770, ZNF799, ZNF8, ZNF800, ZNF805, ZNFX1, ZNRF2, ZNRF3, ZSCAN12, ZWINT, ZZZ3
